Paper: PMC12721125 (part 24 of 164)
Source: Rummagene, which extracts columns of genes from supplementary tables. Genes are given as human symbols even where the study used another organism, and not in the table's order.

Column: peerj-13-20467-s006.xlsx-c5_go_v2023_2_Hs_symbols-Unnamed_66
Genes (1950): KNTC1, HIPK2, PELI3, DNAAF11, MED29, SNX30, RBM7, EIPR1, TOM1, PDE5A, GRID1, MFSD2A, TNS2, RFWD3, CTF1, ATP5PF, MTLN, B4GALT6, POLE3, IL4R, DEUP1, AMPD1, AP2M1, CNOT4, PRKAR1B, ATP6V0A1, CASP1, RIT2, DBN1, GFAP, RGS4, AZU1, ARF6, NAA10, CYP4F2, MESP2, KIF19, WNT2B, UBE2E2, STK11, PLA2G7, CCN2, LRRTM3, SYNGR1, HELB, GPRC5B, RETN, ZNF385A, CLCN3, CCN5, TUBB4A, APOC3, FER, NGFR, GLRA1, CHMP3, DHX9, SLC35A2, GLTPD2, NEUROG1, ATP4B, CHST4, NKX6-1, ATP5MC3, KLHL40, FGD2, PTBP1, CDK16, TIFAB, NR4A3, BIRC6, SLC3A1, MEN1, EPHA7, CD63, CTTN, SDF2L1, STUB1, TRIM37, NLRP1, TFRC, HES5, HOXB7, OLIG2, CD38, DMKN, FGF8, HTR2B, SCN1A, SEMA6A, SH2B3, ADCK1, STAP1, CD47, PLA2G3, MS4A1, KDM3A, POLK, FOXO1, EFHC1, ATP10A, BTN2A2, FGG, LRP4, CDK14, F2RL1, NEURL1, MAP2K4, ASPSCR1, GDI2, IL23R, CEP290, CXCL13, CLEC4M, SRI, BCKDK, ARL4D, SULT2B1, MMP15, CALM3, IL6, TRIM39, H4C14, IL9, CAAP1, PTK2B, RPS27, CBLN1, FIS1, UTP25, CCDC57, SIN3A, CDK2, CALCOCO1, GABRB1, MAGOHB, RAB35, HSD17B10, FOXC1, EID2, MAPK3, TULP1, NEK2, DOCK5, GHSR, CCDC63, NOTUM, CUL4B, TMUB2, SHLD3, AKAP9, CMKLR1, PIRT, ANG, SPTAN1, ANKZF1, NUMA1, LY9, AKAP8L, BTN3A1, CLDN6, PDGFRA, SMARCD3, EP300, SCN2B, TLR9, PUM2, RPH3A, ATR, G3BP2, ADIPOR1, AUH, HOOK3, CLDN22, KMT5B, WHR1, HYAL1, MRPL40, CNOT8, IFT172, CNP, CDH5, ELOVL4, VCP, CRYAB, WIPF1, LXN, VCAM1, EFCAB9, CLEC6A, NEFH, TAF2, RAC2, AP1G1, TLR3, BTK, TP53BP1, NYNRIN, CCL5, SIDT1, SPRED2, NPC1L1, MYRF, TLR6, BBC3, IL7R, C1GALT1C1L, EN1, CNOT2, IQSEC2, CRACR2A, CXCL8, TP53, COL28A1, SLC22A2, ARL8A, ATP11A, NEUROG3, PELO, CACNA1C, PTGES, CLVS1, NCALD, IL1RAP, SETDB2, HAUS8, RNF14, MYZAP, PIK3R4, KCNH2, ITPR2, CIT, CHMP2B, RASGRP1, SHANK1, DNAJC2, OPA1, MAML1, MTX2, GKN1, LITAF, NFIL3, CAPN10, TRMU, SIRT2, CNPY4, TAL1, HERC6, PYCR2, NDUFA1, AVEN, CAMK1D, TRRAP, SUZ12, SOX15, DROSHA, ALOX15B, AMACR, MSX2, TUT7, CELA2A, ATP6V1E1, NUPR1, CAPN11, HECTD1, MLLT11, DAZAP2, EMILIN1, SIX1, USP1, SOX8, ASIC1, BLOC1S3, H2BC17, H2BK1, POSTN, CCL26, LRRTM2, CLDN9, TAS2R7, ESYT3, BEND6, HRH3, KIT, KCNMA1, MMP8, EXO1, CAMK1, PRKACA, SERPINE2, MYH10, TSPYL5, HLA-G, ODAPH, KEAP1, ZNF683, CD33, SHROOM4, DOC2B, LRWD1, C9orf72, VIPAS39, CSNK2A2, BRCA2, SPG7, BST2, AP3B1, CSF1, CENPE, IFT20, AP1G2, BICDL2, OXER1, SMC3, TH, CPT1A, EIF3L, CREBBP, EPHA2, STX10, PTPRC, SRL, ENDOG, PHC1, CTNNB1, CYP2W1, HP, ATG14, COTL1, TSLIG3B, CAD, TSPO, VCL, COX7A1, GAS6, DEFB128, DGKQ, RBP4, BDNF, HUS1, TAS2R4, MT-ATP6, GPR137B, ADIPOQ, CAPN2, COL1A1, CHRNG, MEF2C, DMBT1, GATM, RTN3, MFHAS1, NR1H2, UBE3A, BARD1, BCL2A1, CYRIB, SAP30L, PBX3, HOXA10, TGFB3, PALD1, GBP6, NAGLU, OTUB1, DNMT3L, SUSD4, RHCG, SCN1B, PKN1, MOS, MBD3L2B, SMN1, CELSR1, NF1, MYOD1, SVEP1, LIPN, NLGN1, INSR, AK8, P2RX1, SPTBN4, DAG1, SOX9, OR5I1, EPB41L5, F11, GET1, HSPB1, HSPA4, ACSS2, SLC7A9, PRTFDC1, COL5A2, CXCR2, CDH24, RORA, LGALS3, CDX2, SERPINI1, RRAGD, AKAP12, GALNT3, CTDSP1, HCN4, ITIH5, LIN7B, RAB2A, HEXA, HADHA, RBM15B, TRIM46, YWHAQ, FERMT2, DUSP22, PIM1, ARG2, ATG7, ATP6V0C, CACTIN, BID, CHST7, PPP4C, CACNA1B, IQGAP1, KLK7, SDC2, USP10, UPF2, DEFB116, KDM6B, SRA1, ANP32B, IPO5, EXD2, MMP7, EIF4B, BECN1, SUN2, CDCA5, PLA1A, GABRG1, JAM3, SCT, ATRN, HNRNPU, IRAK1, SDR16C5, SLC17A7, SLC15A2, TENT5A, NKX2-5, XRCC3, MYC, BICD2, GATA6, CYP51A1, SYT11, SGTA, WDR11, CALHM6, APH1B, FGF18, LRP1, PRMT1, FBF1, SOAT2, KRT16, KCNE4, ARL11, ARC, SIX4, CALY, HPR, DDX21, PRDX6, CDH4, EYA2, DUS4L, AQP1, CUL4A, APOBEC3F, HNRNPC, VPS33B, PLA2G6, ATP1A1, CR1, PLPP2, NHERF1, IDH2, CREB3L2, ZNF675, ADK, DGKD, BRCC3, DCAF1, MBNL1, POP5, PLIN3, AP1AR, CFL1, CDKN2A, ARL2, TTC7B, GOLGA2, APOBEC3G, CFAP43, FHL5, GYS2, GAPT, ANXA9, RECQL, IRF3, RREB1, DHFR2, INSL3, HRAS, EGF, CCR10, MT-CO3, MED27, TMED10, CACNA1I, SNTN, CDC23, MCF2, UBE2D1, ZHX2, SNAP91, CCAR2, OSR1, KCNAB3, CAMSAP3, LIN28A, CD24, TNFRSF21, RAD18, AOAH, ANGPT1, IFT140, PRLR, HINT1, PGRMC1, HFE, DNM2, FOXP1, CCL19, CTNND2, LRP8, HSPA14, MPO, VMP1, MAGEF1, PLXNA4, EXOSC8, MAPK7, BRD3, GET4, TBC1D1, CREB3L1, GDF9, CD40, BMP2K, PKN2, MGAT5, IL15, TGFB2, PF4, PKD1, DRAXIN, F8A1, PARP2, APOE, HAAO, IFI16, GPRC5A, EIF3E, PAQR7, HSPA8, DVL1, FZD1, TNFRSF1B, BCAR1, CTSG, APRT, FHIT, COP1, CYP17A1, GPD1, SLC36A2, MYO16, CERS1, CEMIP, LRP5, KCNJ16, SEC22B, SCARB1, GEMIN2, CDH16, XCL1, ITIH4, FXR1, APOA4, BAIAP3, MCM5, KLRK1, GABRR2, MYO7A, ASH2L, PRKAG2, SEMA4A, APOA1, BAP1, C3, PLK4, SFRP1, IRS2, VPS18, LSS, TAFA5, MILR1, NFIB, MIEN1, SH2D3C, EXOSC10, FLRT2, PTGER4, GATA1, SULF1, ST8SIA1, TRIM25, PPP2R5A, TMEM102, HLA-A, USP4, DHX34, CLCA4, TBP, DKKL1, FLNB, SLC11A1, GOLGA8R, CCT2, RPS6KB1, PGK1, PDE3A, CAPZA1, HOXA13, BMP2, AP3D1, BCAS3, BST1, FGF2, GSTP1, CD274, DYRK1A, PLK1, EPHB1, CARMIL2, CCNT1, FABP3, CARS2, ARHGAP26, PPP3CC, COMMD7, EPN1, CCT6A, SLC19A1, KIFC1, MYOC, MR1, CXCR5, PDGFRB, ITGB1BP1, BRINP2, LILRB4, NME1, CES1, ARHGAP4, BAK1, NUP214, MAPT, WFDC11, SKIL, NDOR1, ARHGEF11, GAS2L2, RYR3, GPR3, EGR2, DDX39A, NPR1, DLST, CHRD, ALPK2, GIP, ANKRD54, CDT1, HPN, CER1, MYO1B, SLAMF8, DUSP29, FITM2, MAP3K20, PIAS1, PANK2, PIK3CG, CAMKK2, PRRX1, DZIP1, ANGPTL7, GPR75, SLC11A2, POMT1, DNAH8, ATG101, ARHGAP42, TELO2, RBFOX3, PSMD10, ALPL, SELENOK, GAS2, CDC25B, TRNAU1AP, VAV2, DYNC2LI1, IZUMO1R, ZSWIM8, KANSL3, NANOG, HSP90AB1, CLSTN3, CST3, CDH15, AUTS2, HS3ST3B1, MMP2, KLRC3, CCL24, EFNB2, KIF6, RAB37, BACH2, SNU13, KHDRBS3, PTPRU, PNPT1, ATG12, CLDN16, PPARG, CDK5, MGMT, XIAP, GJA1, F2RL2, CDKN1B, PRKN, STAM, LYN, IFI30, DRD3, PRUNE1, TNFSF18, CD96, SMO, SLC7A6, CETP, P2RX4, SMURF1, ZFP36, CPAP, GALC, CLSTN2, ASF1B, NKX2-2, ARFGEF1, BRAF, CEBPA, PKIG, PAIP2, KCNJ5, GSK3B, HMGB2, CLEC4E, BHLHA15, BHLHE40, CYP4B1, MRPS17, CTSD, KAT2A, LGALS9B, GRIK2, NDUFA7, EIF5A2, VEGFC, FUT7, CACNA1A, TCF23, CCL3L3, LEP, FADS3, EHD1, AZGP1, ICAM1, STXBP4, EPHX1, SLC25A5, C10orf90, NCBP1, DPF2, NOTCH2, NCOA1, FKBP1B, DSG2, FOXC2, SHISA5, ATP8A1, WFS1, ADRB3, MMEL1, CYLD, LRIF1, PRKCH, GLRB, FADS1, ARHGEF25, CDKN1C, NSMCE2, EDAR, IFNK, EFNB1, DPEP1, CPT2, ANXA1, MAP4K4, BARHL2, HSP90AA1, CD1B, AURKA, RNPS1, IL6ST, ATM, CD200, REG1A, MT-ND5, NTF4, NUP153, ING2, NUDT8, ASH1L, KCNK13, LAMP2, CPM, MLH3, GRIN2B, FLCN, MYB, BEND3, NDUFS6, APPL1, PSMD7, PHF20L1, CLEC4G, GHR, CHRNA3, PELI1, TMEM165, AUNIP, THADA, ELOVL2, CHAMP1, ARRB2, TOP2A, KCNK1, CARTPT, CPS1, SRC, DTNBP1, STXBP5, RNF111, ETFDH, BBS1, MIF, HES1, PDGFC, ACOT7, CDK1, CCL2, HMCN1, ITPR3, MLH1, CELF4, DSTN, CCNE1, SREBF1, ZFYVE16, CIMAP1D, PINK1, FMR1, OR51E2, CEP63, ALKAL2, JMJD8, AVP, APC, TRAF3IP2, WNT7B, ARFGAP3, ETFB, IL23A, LIPE, GPLD1, IL21, CFAP36, PRDM15, OR10D3, FOLR1, GSN, CRYGC, DDI1, TFAP4, NDUFA13, HLA-B, DLG2, NAT14, SPRED1, ATP13A5, RHO, SEC24B, CCN3, CCDC32, TBXA2R, OPHN1, XPNPEP1, GNAT3, APOA2, CBLC, GALP, ATP6V1B1, SYK, NAIP, GRIPAP1, MRNIP, OGDHL, CASR, SLC2A1, USP7, TAF11L8, TXN, UNG, GDF2, HCN1, DHH, CSF1R, USP17L11, XYLT2, MTPN, UCN, LETMD1, FLT3, MPP4, DUSP1, IFNGR2, CFAP206, EEF2, ATP5PB, MAPK12, ELAPOR1, PCSK6, JAK2, BAG4, CHD4, SNX25, PLEK2, MTOR, SIX3, CD248, SELENOT, HIPK1, IL12A, IFITM2, PLCD4, ATP5F1D, HOPX, LOX, BCAT2, IFI6, SETD3, CD160, PJA2, CECR2, PRDM14, HEXB, ALAD, MINAR1, SH2B1, SEPTIN7, CCL8, SNAPIN, FGD3, ANOS1, NPPC, GNGT1, PML, POP7, BRCA1, FKBP1A, EDA, NSMF, GNAI2, UNC5B, KCNK2, ALDOA, PBRM1, PPP3R1, MAN2B1, CYTL1, PLA2G2C, GRIN1, MYO6, PNRC1, SLC19A2, PRKCE, RFX6, FARS2, GABRB2, PITPNC1, CCDC78, DIS3, HDAC3, CLCF1, GPRC5D, SLC22A4, PPP1R2, LTB4R2, HLA-F, CLDN3, PIGA, NQO1, CSPP1, CCND1, WNT5B, IFITM3, CHGA, MYH14, CFLAR, FGF10, RBP7, FOXJ1, TRAF6, ATP6V0A4, BRSK2, MYD88, OTP, TOMM22, LARGE1, FLNA, LEF1, MYO1G, ERCC4, NDUFC1, BCL2L10, HSD17B12, XRCC1, JMJD6, GATA3, ATP1A4, CCDC51, RSF1, CHMP2A, MARCHF5, MNT, DMTN, SMARCB1, MME, KCNK3, BBS5, IPCEF1, RNF6, TMED2, CLOCK, NGLY1, MRPL41, PDK4, LAMA5, CFAP52, DAAM2, IER3, IFT54, ARIH1, AP3B2, SERPINF2, SPI1, CDC14B, KANK2, LBH, DHX36, KPNB1, SDHB, PPM1K, FBP1, SVIP, ATP4A, ANKRD42, ART1, IMPA1, CFTR, ZCWPW1, FHL1, GRIK5, EFNA1, DAB2, WNT7A, STX2, MLLT1, SPRY2, HAO1, ETAA1, FCGR1A, WDR1, FUCA1, P2RX7, GLUL, PTAFR, FCGR2B, CACNG6, MCM3AP, BANK1, TGFBR2, DDX5, GHRL, P3H3, KCNJ11, LCE3C, DLGAP5, OR10H2, DNAJA1, NKX3-2, ITLN1, RPL13A, COL10A1, DNAJB6, STXBP1, KLF4, IL33, DAB2IP, CTSL, MEDAG, SYT10, TGFBR1, VPS13D, ZNRF2, SMAD4, VILL, SLC12A5, CDKL5, CSNK2A1, CD81, SIRT6, PPM1F, LY6K, KCNN4, IRGM, CDK6, PYCARD, DSP, SMARCA5, ARHGAP22, ALKBH2, HAP1, TRIB3, CAPN3, FASTKD5, ERBB4, AURKC, MDM2, SLC22A5, OPTN, CDC42, MAP3K4, PTPN22, CACNA1G, RAD51, TNKS, ESR2, TLR7, EIF2S2, BRD7, KYAT1, LVRN, PTPN3, CYFIP1, CHRM2, CD86, KAT5, ATP1B1, AP2S1, BPNT2, IL18R1, LRP11, FRK, PIGH, ASIC2, GZMB, ACLY, DHRS3, ATP7A, SCN5A, CYP2C9, TARBP2, BLOC1S6, CRYBA1, GBP5, NELFA, TBCD, ITGA4, EEF2K, CHRNE, APP, KCNS2, PARVA, KLRC2, PRICKLE1, DHRS9, BRMS1, G6PD, DOCK11, CEBPB, DNAJC1, SCN11A, SLC7A3, CD74, GPR17, LHX2, VDAC3, RNASEL, SLAMF1, NLRP12, CCL11, CD80, IRF1, BEX4, PRMT5, LRP2, RNF125, SF3B3, CTLA4, PPM1E, FCHO1, DDX4, DCN, CTNND1, PPARA, TNF, MCHR1, CX3CR1, GPER1, ATP6V1C2, ANKS1B, GNAQ, SLC30A8, RAB8B, NTSR2, KCNJ13, EDN2, GRSF1, DDX49, NOX1, MAOB, IHH, ELOVL7, ERG28, CDH11, CACNG3, PNLIP, NDUFB6, IFNA2, KCNE1, NDUFB7, PHB2, CYRIA, GLA, NOTCH2NLB, CLBA1, CYP1A2, PNPLA7, ACSL1, PPIB, METTL3, CCN4, KIF4B, IL4, APTX, TYROBP, ALDOB, MRPL49, ATP8A2, CXCL10, CSRP2, TNFAIP3, OR13G1, KNL1, SLPI, RAB8A, IL20, CCR7, PEX2, PLXNA1, CAMK2A, WDR47, AKR1C2, SVIL, EDN1, CBY1, SLF1, IGF1, LMO4, SLC17A6, LTBP1, POLG, ATRX, PIWIL4, SHB, DCTN1, ZNF16, ROMO1, TGFB1I1, CD36, NISCH, IFT122, RPL10A, HYCC1, MRPS35, BMPR2, TRPV1, AMBP, SOX11, ARHGAP21, BMP7, SHOC1, GABRA2, NDUFS3, MYO18A, CYCS, SRPRA, HSPA2, NUDT4, AKR1B15, ARHGEF28, IL11RA, PARK7, CD1E, FBXO6, APOD, IGHMBP2, JUNB, PDPK1, TRDMT1, TRIM62, TRAT1, WASL, NCBP2, ITPKA, DMAC2, HLX, CASQ2, CWC27, NDUFA8, CARD8, RRP1B, GPT, GRN, HADHB, CHPF2, GEMIN4, SOX6, CLTCL1, IL36R, CDC42EP4, C8G, CD4, ARSB, MECP2, IARS2, ATP2B1, COMP, FAM107A, USP17L23, LYPLA1, APCS, TMOD2, BCL2L1, MTHFD1, NOG, LIG3, FBXW7, FGFR2, H4C12, GOT2, MT-CO2, FLRT3, MYH6, DPYSL4, SIRT5, CETN2, CCL23, PDE6B, PIWIL2, SYNGAP1, IL1B, ROR2, KARS1, CTSK, SLC6A2, PLOD1, ANP32A, GTF3C5, HDAC2, DNM1L, MAGEA8, PRAM1, HELZ2, CHEK1, BDKRB1, AHR, CNTNAP2, OCLN, FUT4, SELP, OSBPL11, FOS, RARA, SHH, LARP1, UFM1, AGO2, EVL, PAWR, CREB1, KRT6A, PAX2, BRK1, RASA1, SMARCC2, TPT1, AKT3, LAPTM5, ARID4A, FOLR3, AMBRA1, IL13, DNAJB2, SH3RF3, RNF5, TNXB, MYO5A, INHBA, SEMA3D, MPP1, CDH1, SERPINB9, CASP10, TMOD3, KRT77, COL27A1, IL1A, PPP1R15A, MGAT4D, PSEN1, RUVBL1, OGA, DSPP, IL4I1, EDC3, CYP19A1, GRWD1, IL6R, DUSP6, BTBD10, TADA2A, CDKN2D, SIX2, NCKAP5, OPN4, MRPS2, HES2, C5AR2, CNTN2, MOAP1, CACHD1, PRL, USH1G, FOSL2, ACSF2, PRRC1, FYN, ULBP2, XKR9, ZBTB16, DPF1, PLXNA3, PIK3R1, PGM1, NLRP6, ROCK1, BAIAP2, KMO, CABP5, HRG, JADE1, IL13RA2, BCL6, HTRA2, MLYCD, DKC1, KPNA5, ATAD5, LGALS9, HSPA1A, SLC38A8, HCRT, CEP43, CFAP65, WNT3A, AXL, LAMP1, TINF2, EPS15, IGF2, ATP6V0A2, SEMA5B, ERBIN, SCN8A, FLNC, MDGA1, TTF1, PNMA1, VEGFA, SAC3D1, EML2, GCHFR, CA2, IAPP, GRK2, SYDE2, PIP4K2B, MMRN2, CYP27B1, KCNA1, WNT5A, FMN1, IGFBPL1, ZBED1, DENND1C, AURKB, YAP1, ST8SIA2, TMED9, NCF2, FBXO32, RC3H2, PLA2G10, PDCD4, SLC16A10, S1PR1, SPNS2, ATG5, ANGPTL3, ST8SIA6, PHF20, HMG20A, HMGCR, EXOC7, CTDSP2, SLC4A3, CPSF7, BOD1, NMUR2, ARL6IP6, STX1A, PAX6, SP1, TREM2, HCN2, LCMT1, ATOH1, CD1D, RPS24, CRIP1, TRIM8, IL36A, TGFB1, ID3, SNIP1, NDFIP2, EIF4E3, SLC6A1, SIRT1, AFMID, H4C6, GPAM, COPB1, CD27, C1QBP, AKT2, MYOCD, DUOXA2, EXTL3, MMP9, EREG, HLA-DRB1, MEFV, CD40LG, KIF2C, DOLK, P2RX2, ARRB1, AGBL5, SORL1, KLK6, MAP1A, CAV3, CCDC88A, BNIP3, AREG, FUT2, CXCR6, CFL2, SQLE, CD209, DOCK1, PAX8, ZCCHC4, SLC6A19, DNAH11, BOD1L2, INS, CACNG7, LRRK2, BOK, POLR3F, RYR2, ATOH7, CUL3, HTR2A, CCNA2, ING5, SMC2, MARK2, PTCH1, GREM1, CTSA, FSTL4, SLC17A8, SMURF2, INPP5K, MED14, STAT5B, SLC20A2, ARHGAP5, F11R, NEXMIF, ARHGAP24, CHUK, GPRASP3, IL12RB1, CHRM4, GTF3C2, CUBN, DES, FABP5, MDFIC, ASCL5, PRKD1, FUT6, DST, LOC102724560, RHBDF2, ATP6V1B2, SQSTM1, ARIH2, B4GALT2, TRIP13, XBP1, ITGB4, SNX33, HELT, GLI2, BTNL2, BUB1, FBXO43, LMBR1L, GFRA1, MAGED1, TJP2, GRM1, RPS6, COLEC12, PGP, PRELID1, DYRK3, USP47, C1QA, UTP23, CENPK, NTRK3, DPY19L1, FAF1, ISG20, PGM2, DDX3X, DEPDC5, FOXP2, CFAP54, NR0B1, CDON, DEPTOR, EIF4EBP1, PLAA, TMOD1, SEMA4B, MYL3, HOXD9, PPP3CA, TRMT10B, RPL41, UQCRC1, OR11H12, PPP1R9B, ARHGDIA, GOLPH3L, CD46, RPA2, HYAL2, C1QTNF12, WNT1, HECW1, CD2, BBS9, DRC4, NLRC4, P2RY1, C1QTNF5, LBP, RPS4X, PHF8, IQCF1, KCNA5, RHOA, ATP12A, TBX20, TFR2, H6PD, WNT4, CCDC22, PCNA, PPAT, BCL2, WRAP73, PIGC, UBE2B, BORCS5, CHMP7, MAN1B1, PLCG1, CABS1, JARID2, CPEB2, FREM2, PTPRS, CRNN, GSK3A, PLS1, BORCS6, DLG1, FCER1G, PRKG1, CALCOCO2, UBTF, GPR155, DAO, AVIL, CERT1, ATF6, PRKAA1, SLC6A9, VEGFD, LTF, BAZ2A, PCID2, C2CD5, CHMP6, EPHA5, NTSR1, LIMK1, INHBB, CYP2F1, F3, MINK1, ATF5, ALOX12, PSMD11, PLXNB3, ENPP3, ESAM, GRIN2A, CX3CL1, FGFR3, NOLC1, FTCDNL1, GPX1, SHMT1, SSTR4, FZD9, COL17A1, SMAD6, FRMD6, TMEM150C, CARNMT1, ARHGEF2, USP30, MTM1, BGLAP, GTF3C1, ERP27, KCNJ8, MUC5AC, HLA-DRB3, ST3GAL1, FBXO5, GPSM2, KRTAP2-3, AP4B1, NANOS1, NDN, ASS1, PGLS, LZTS3, ZP3, CRPPA, BFAR, NDEL1, KDM1A, LRRK1, PLA2R1, CTSH, RUBCN, UBAP2L, CXCL11, CXCL9, NR2C1, CRY1, NAA20, ARPC1A, AFG3L2, MARF1, PYHIN1, USP29, S100A9, RAB3GAP1, NAB2, COA8, ODC1, APOH, NCOR1, HSD3B2, ATP6V0D2, CHRNA6, H3C10, STON2, ERBB2, DPYSL3, DLX5, ASRGL1, POLR3C, TDRD7, ISY1, CDC42EP3, HLA-DPA1, TRIM27, NEDD9, GPR15LG, TARDBP, CDCA8, POLB, AMN1, TAF5L, PIP5K1A, IFNG, FBN1, LHX1, RGS14, SYT8, CYP4A11, CCKAR, CCNE2, PDGFA, NR1H4, CCNA1, GDNF, KCNJ1, NDUFAB1, IKBKE, MUC13, CALR, STRAP, SNCA, WDR77, FGF20, BNC1, SH3PXD2B, CDHR3, SLC9A1, CLU, SPIN2B, CEBPG, NRP1, TAPBP, MAJIN, NUP58, HIP1, GCG, KRT39, BTD, HMCES, TNMD, OLFM2, TBX6, FOXA3, TP73, HIF1A, ANKRD6, ADHFE1, SIPA1L3, CRY2, CCT4, PUM1, SLC22A6, NEFL, AVPR2, ELL3, UBE3D, APAF1, NCKAP1L, SLC45A3, TSEN2, AP4E1

Column: peerj-13-20467-s006.xlsx-c5_go_v2023_2_Hs_symbols-Unnamed_67
Genes (1923): PLXNA3, DBT, HES5, PRKACA, GRK3, SLC8A1, SLAMF1, EZR, NUDT10, ASPM, PAH, P2RY1, AMBP, ENDOV, ATP4B, ASPN, PTGIS, SRPRB, IL12A, SLC6A11, KLRC4-KLRK1, TIFAB, ZNF750, HLTF, BPY2, N4BP1, IFNW1, SMARCD3, FCRL3, ACSF3, APOH, MYOG, FLOT1, MAP2K6, PDLIM5, CGN, TNKS, NUP42, DLX5, BANK1, SEMA4B, DRC2, CWF19L1, NLRP2, MCM6, DCAF10, OTUB2, PTPN1, SPTBN4, LAPTM5, SLC17A9, HES1, GNB5, PRKN, SLC30A5, ASS1, STAT5B, H2BC21, NALF1, TAPBPL, EXT1, CD81, DNAJC2, F2RL1, CYP1A1, LMOD1, DLG1, TRAF5, SELENOF, ATF6B, SCARF1, SCAMP5, HADHB, CRYGD, CCDC88A, CLPTM1, CXCL9, GDF3, SLC38A9, MEX3D, HDAC3, MAP3K7, GBP5, EIF4A3, GREM1, SLC2A14, BRK1, TTC39B, DLL4, GPR17, CDH2, SPIRE1, FADD, WNT6, PAAF1, GABRR3, UGP2, SLC7A11, FERMT2, OR11H2, SLC6A20, FAM89B, COL11A1, PIAS4, BRD8, NDUFA9, CBLN2, IL1B, POM121, SMO, DSC2, FCHSD1, DNHD1, CENPF, TMED2, IL7R, ICA1, HSP90AB1, DENND2A, BAX, MECP2, CD36, COLEC10, NPPA, BNIP3L, KDM1A, ATG13, GABRA3, PRDM1, DOCK5, SYK, PLTP, CYSLTR1, IFIT5, KCNN4, GLB1, ATP6V1A, EIF4EBP2, ANGPTL4, GFRA1, HESX1, RASGRP1, STX2, HAO2, DEFB118, KCNQ1, WNT9B, FOXN3, USH1C, IL40, PTPN22, CPE, DDX41, MRPS5, MAGEA9, SMPD1, FOLR2, WNT5A, PRORP, CH25H, CEBPA, TMEM87A, PRKAA1, NHLRC1, C2CD5, SLC15A2, PIGK, APOD, FGFR1, FMR1, SORL1, NTRK2, FCER1G, GTF3C2, ZP4, EBNA1BP2, RAD23A, OLIG3, CELF1, KIF5B, DNAH9, DDX5, SMYD1, CAMK1G, MAN1C1, TALDO1, USP17L12, DLG3, PPP3R1, NPPC, ARG1, NCR1, ARMC8, NSG1, CALCRL, SMOC2, SULF2, GPR55, MIS18A, CNST, CXCL17, CBL, AGER, ATG12, TMOD2, EPN2, CNIH2, NDP, HSF1, IKBKB, MBD3L3, PDE6G, KCTD13, HIF1A, ERAP1, NES, RPS4Y1, HYAL1, FGF13, POLD1, CLEC6A, CALR3, TLR8, NDNF, ARFGEF2, SVEP1, BAD, AK9, CEBPB, RPA1, PLK1, PRKCI, SIRT7, FRY, FANCD2, YAP1, PIK3CG, CDX4, LPIN1, SLC7A5, FUNDC2, CLSTN1, NCOR2, CYRIB, STPG1, EEFSEC, TST, SLITRK3, CNOT9, AGO3, CHMP3, GOLGA8S, GNAS, STAT6, LRRC17, CDK15, CDC26, CCDC85B, MYOF, INPP5B, CRABP1, BEST2, SPACA9, LIN7C, MARCHF6, PLA2G10, NKX2-2, NAPEPLD, DHX33, ST8SIA3, SLPI, PHF23, IGFBP1, EHD2, SLC24A4, C1QTNF3, OPTN, ALKBH1, UHRF1, LRRK2, EMB, COL18A1, PTPRC, NCBP3, MACROH2A1, GADD45A, DSP, XPNPEP2, GSK3B, SNX3, GGPS1, JOSD1, TRAPPC1, BCAP31, ATP2B2, STEAP2, SLIT2, STX1A, PRDX1, SHH, CFAP43, FYN, CHRNG, RNF144A, AP3B2, DTX1, ELL3, ARHGEF5, MOV10, DOC2B, PTPRM, GRIN2D, KCNJ6, PRX, CD226, IL34, F12, CHMP4A, BMP7, MYOCD, PDGFA, CELSR1, SNRNP200, NPR2, ODAD1, TNFRSF14, POP7, NAIP, FOXK1, FFAR4, BST1, CASP7, CLVS2, CLDN17, SIGLEC15, SFRP1, CCNE2, POLL, DRD2, MBNL2, SUV39H1, TEAD2, P2RY4, CAMSAP2, PRICKLE1, SCN2B, ASTL, BIN1, KPNA2, ERCC5, SCN3B, GRIK3, PHKA1, FSTL1, STXBP2, KPNA6, SP3, BICD1, FOXC1, ATP5PO, GFI1, VPS72, KANK3, LYZL4, HTR5A, NF2, PDE4B, JARID2, KCNMB1, SLC36A3, UBQLN1, TEN1, MBNL1, HENMT1, ENSA, KAT5, NKG7, MMP9, CORO1C, VEGFB, WIPI1, DKC1, ELOVL3, SV2A, GNA12, PHOX2A, MYO18A, BCL6B, IL23A, BAG6, CYP3A4, TMOD3, PSMA1, PRSS56, CDK7, ATP1B2, GBF1, NAA11, NOX5, BRD2, ALG10B, FABP1, LILRB4, PARP2, BRINP3, GJC2, HYCC2, EGFR, STXBP5, STX12, TAS2R8, CD5, F7, GLMP, CYP2J2, RRAGC, COL2A1, DMAP1, GABRG2, DTL, MRPS21, EXD3, FKBP1A, LIF, GLRA2, NFKB1, RSF1, IDI1, PEA15, FIGNL1, RNF6, H4C13, HSPB1, SRF, PLA2G2D, RXFP4, PLA2G15, MTNR1B, CRK, GPR15LG, KAT2A, JAML, NDRG4, SOD1, NCKAP1L, DPF3, CYP1B1, TBX3, FUT4, EPHX1, APP, BCKDHA, FAM3D, CFLAR, MAN2B2, CHRNA7, DEUP1, PDGFB, CYP7A1, CDKN1A, NOTCH2, FLII, C2CD2L, ITGB1, VPS52, TMEM100, THUMPD2, DPYSL5, HOXA11, GRM5, LDLR, POLE3, PEG10, VANGL1, MTHFD1L, RPS27, HMGA2, PNPLA8, FGF4, PROC, BDH2, ATXN1, COL8A1, PTPN11, SCAMP1, SASS6, TOMM40, RP1, ATP1A2, ANP32B, AP1B1, ST13, GLRA1, TFPI, MIXL1, COL3A1, CYP26A1, BARX1, SLC17A8, HCLS1, GPR3, PRKCG, INPP5F, PDE9A, AURKA, GPBAR1, CCND3, GSK3A, SOX2, FGF1, KCNJ2, GPM6A, PLCG2, EPHA4, KCNE5, IMPG2, PLCB2, ATRIP, SPIN3, RFFL, FTO, CHEK1, PRKCH, GNAT1, HAVCR2, FGF2, PKP2, APOO, CCT5, COMMD1, HELQ, HMGCR, HLA-B, BORCS6, BRD1, LMNA, SLC48A1, LHX2, FIZ1, EML3, TDRD1, GCSH, HYAL4, COA1, PSEN1, SLC1A1, WNT11, RANGRF, RPS27L, XRCC2, MYO7A, XDH, KIDINS220, BDKRB2, GGT1, EIF4E, WDR77, OR13H1, SLN, SERPING1, SYT11, EP300, GRAMD4, BIRC5, OSBPL5, HCN3, STIM1, LARS1, USP10, GIPC1, TCAP, PIK3CA, HOMER2, INSR, LILRA2, ITCH, IFNGR1, FGF9, HNRNPD, MED30, BNC1, SH2D1A, PRKG1, CREM, CTSC, GABBR1, IL2, NAA30, CPN1, CTTN, PLOD2, TRIM13, EGR1, CELF4, HOGA1, CRB2, SHISA6, AP3M1, CDC37, TMEM258, CCR2, ITGA3, KMT5B, INPP4A, COLQ, SIRT1, TRIM15, MASTL, MKKS, DIS3L2, IFT140, FPR1, FOXG1, KDM3B, IQCF2, KAT6A, OSR2, DHFR, KIFC1, GMIP, HPSE, MEST, HK2, CSRP1, TAF3, BFSP1, RPL14, VPS54, USP15, NDUFA10, RAPGEF1, CHRNB4, FUCA2, DNAJC3, HIP1R, KCNJ10, VEGFA, CDS1, HES7, KRT78, CAMKK2, IL1RAPL1, COPB2, POU4F2, DAXX, INPP5A, CCL4, CAV1, BAP1, ARMC1, IL36RN, AFG2A, GOLGA8J, SCIN, FURIN, CST4, SCN5A, STAP1, CDC42EP4, CDY1, BPTF, AVP, B2M, DYNC1I1, SCARB2, POLB, FOSL2, APOF, ECM1, MAPKAP1, PRKAG3, DGKQ, GRIK5, HDAC9, ARV1, H2BN1, OPN3, PKP4, MDFIC, MAPT, CYP4F11, TMED3, HIPK3, TMOD4, MTA3, TGM3, CARNS1, CYP4F22, PNRC2, TREM2, CHODL, NCMAP, VPS11, PKD2, TRIT1, KCNJ18, CCSAP, ATP6V1D, TK1, TNKS2, NCF4, GABRB2, ANO1, GPD2, CREBL2, NUDT4B, CDKN1C, PPP1R15B, KRT4, HAL, BCL10, C17orf75, GPT2, CD47, TSEN34, G6PD, LTN1, ALOX5AP, HEBP1, ITGB2, BTK, BBS2, SMAD6, MYC, CD40, ATF6, CDH17, ATP2B4, CLRN2, ATAT1, DNAJC15, UBR4, CFAP210, CARD11, OR10H3, RPH3AL, ARHGAP11B, ALX3, P2RY10, PTAFR, IRF7, PAFAH1B1, BRCA1, SF3B6, RUVBL2, ARHGEF40, NOS1, KANK1, ERBB3, GNPAT, CCT7, PRMT2, EXOSC2, CHSY1, EIF3M, SIX3, ATF2, COPS4, NECAP1, PBX1, NKX6-2, SETD4, DNAH5, SNURF, CX3CL1, TGFBR3, CLEC12B, NSFL1C, CLDN23, EYA3, AP2A1, TMEM119, PPP6C, HIRA, RXRA, FAM107A, CCR1, CXCR6, DYSF, OXCT1, CXCL1, NSL1, F11R, KSR1, ERBB4, CDA, USH2A, EGR3, MGLL, FOXP3, ANGPT2, TGFBR2, RAB44, TBX21, FKBP1C, PPARA, DHPS, SEMA3E, NMU, ADIPOR1, EMILIN2, COX18, ANKH, FAR1, SLC22A7, SF3B4, RNFT1, SLC15A4, ST3GAL2, CCT8L2, MECOM, ALDOB, ASPDH, BIN3, F2, KCNE2, ILK, CREB1, BLOC1S1, FLNA, SPTB, NXPH2, SPRED3, OBSL1, PDXK, FBP1, NDST1, HTR2B, ARK2N, CENPT, HCN2, SLC22A4, TAF9, CDC6, SIRT6, PEMT, COL5A1, TAF1, FBXO5, KRTAP2-4, NF1, CCN3, TSC2, GCC2, GSTM2, CDCA8, PLEK, BATF, CSNK2B, GATA3, ASF1A, BLM, TYW1, THBS1, POLR3D, SLC3A2, MRI1, BHLHE40, PIGA, EIF4EBP1, GALNT4, AGK, PIP4K2A, AQR, NLRP2B, KCNK15, MPP7, MSR1, HSPA1B, ERO1A, CES1, CCR3, PGK2, MCF2, MALT1, ALOX5, UNG, CACNA1S, UBTF, ANTKMT, ASXL1, PLD3, PGP, CCL25, PHB2, KLF4, NOTCH1, PACRG, ITGA4, PLN, H3C11, ARIH2, NPNT, CPPED1, BARX2, PTPN6, RARA, MAP2K7, KITLG, CCL24, CALCOCO2, H4C15, DIP2A, ID2, BCAR3, FARSA, TRNT1, MLH1, TDRKH, HEXB, DBNL, CEBPE, PTGDR, SEMA4C, MMUT, THRA, BBS7, TLN1, CACNG7, ST8SIA2, ALKBH3, PHLDA3, IL6, ANKRD6, CCL8, CEACAM1, SEPTIN9, CEMIP, P2RX3, KMT5C, DNAAF2, SELPLG, GSN, SHMT2, CACNA1B, SYNGR2, HLA-DOA, CAD, GSTA1, COX7A2L, MT-ND6, PLA2G2A, HIPK2, HMGB1, MAN2A1, KRT6B, IGSF5, EXOSC9, ICAM1, RELA, ROCK1, ARHGAP28, GBA1, PLAAT1, SNX18, MCIDAS, MRGPRX2, CITED2, DRD4, JAK2, FBL, EGLN1, TBC1D10A, CCAR2, HECW1, NECTIN3, MRPS18A, ATP6V0B, CLEC5A, LUZP1, RBM18, UBQLN4, NOMO1, ANGPTL3, PKLR, KCNA1, HOXA9, MUC2, NAT2, ZNF703, SPICE1, MTM1, APAF1, IMPA2, DENND10, IFT25, FLRT3, ADIPOQ, DICER1, HNF1B, CARD9, CD209, PIN1, LBP, CHP1, APOA5, CCDC8, NCF1, UQCRFS1, YBX1, ERRFI1, CHST10, NPHS1, ARRB2, TH, CCKBR, NCK2, IL36R, DCC, STX3, CDKN2A, KYAT3, RET, DAB2IP, MED28, CYP4V2, ATP7A, ACTN3, MRPL41, ATP6V1E2, VIM, TRPS1, IGF1, HEY2, WNT4, TRPM2, CRY2, RBPJ, LRP4, HSPD1, CASK, CARTPT, CHUK, IL18RAP, CACNG8, TNFSF15, GPNMB, PNP, PDZD7, PDE3B, CST3, TULP2, FLT4, IL15RA, CLINT1, DHX35, SH2B2, PXN, CYB5R1, BNC2, IL18, CNOT6, GPLD1, EPHA8, NEFL, ATP5F1A, TBL2, FBN2, TCF15, MSH2, EDA2R, PRKCQ, SMG6, PRODH, AQP1, CTDSP2, IFT57, CIB1, PLIN4, SOX30, CDC25C, KDM4C, PLPP3, CABYR, SLC9A1, C20orf173, TLCD3B, DEFB132, SREBF2, AMPD3, FZD5, KIF16B, BHLHA15, EPN1, RELN, CCN6, PAX2, ITGB1BP1, KDM3A, GPHRA, ALOX12B, P2RX2, SYT1, CHMP1A, CAMK1, GATA4, NMT1, YES1, CGRRF1, SCN2A, EPHX2, IFNA21, MMP1, PUM2, TWIST1, KCNJ14, PIK3CB, ASH1L, NKX6-1, MAPK9, ITIH5, IL10RA, PPM1F, ADSL, VCL, DMRTA2, GHRHR, ARID4B, TSGA10IP, HELT, KCNB1, ITGB5, ERCC1, PTPRO, DEFB1, CELA2A, MAP1A, FAM20C, CRAT, PHGDH, BUB1B, ITPR3, EDNRA, ZNF277, SMAD3, RHOA, CCN4, DMRT1, DAG1, GBA2, VBP1, DCTN2, AQP10, STAT3, GLMN, KEL, FANK1, IL1A, CYP1A2, EHMT2, RECQL5, CRY1, MTCH1, INHBB, CACNG4, LANCL1, GPAM, CPT1A, POLR2D, HIC1, CAV3, RAB5A, AQP8, MYD88, NEUROG1, PIK3C2A, CYP4A22, GTF3C3, IRX5, IFRD1, FOXA2, BRMS1L, ITIH6, FNDC3A, PSMD12, PRKAR1B, HMCES, CD27, SNPH, RINT1, ATP5F1E, CTNNB1, MUC1, GRB10, MISP, CSN1S1, ARSD, CUL3, MEF2C, RPGRIP1L, SPG11, ATP11B, AP3D1, NID1, RPL11, OXTR, LTF, APEX1, HAO1, CFAP58, KLRC3, SIRT2, ISL1, MYH2, CDK1, TMEM250, ZBTB16, NUP155, UCHL1, ISG15, ARHGAP22, IRAK4, NPB, ROCK2, GRN, RNF168, CNOT12, FEM1A, USP11, SORBS1, CD274, PTPN3, IFT122, ERP29, CEP295, CTNND1, FGD4, EYA2, AURKB, HMG20B, TAF11L9, ARHGEF12, ATP10D, EDC3, LRIG1, TGFB2, ATP6V0E1, PNKP, IRGM, TADA3, DEPTOR, KCNK2, NDUFC2, CASP2, AKR1C3, TARM1, HLA-E, BEND3, CD40LG, MYRIP, SQSTM1, ZFP36L1, DZIP1, CACNA1A, MND1, NR4A2, MUC5B, WRN, P4HA1, TRIM32, HRH4, KLRC4, AMACR, LYN, PAQR8, TAX1BP3, PITPNM1, METTL14, EXOC2, HPR, NELFE, DOLK, ARL8B, SLC40A1, CDH5, PLEKHA4, MGP, TNIP2, CXCR2, ARHGAP44, EIF5AL1, PF4V1, DDX54, THRAP3, CTSL, GRID2, KIF20B, PAN2, KIFC2, MMP2, HYOU1, MARVELD3, FAIM, KCNE1, SLC17A7, DAD1, PSRC1, GABRB3, CACNA1E, IVNS1ABP, STX16, DPF2, NKD1, RTN4, FLCN, SLC16A2, PRKCE, DBH, PLIN5, MAEA, CLASP2, PTH1R, APOE, SLC4A4, FOXM1, CD3E, ARPC1B, CSK, GPER1, CD7, FBXL22, CXCL10, BAIAP2, SERPINI2, CELSR2, IPO7, GDF7, GEMIN4, BARHL2, DISC1, MYO3A, CAPZA2, CHMP4C, CDH26, ZNF385A, KNTC1, EDN3, ANKHD1, CEP120, TOMM70, PAIP2B, TP73, ZBTB7B, UTP3, RIC8A, MYLK2, NR1H3, SLF2, WASHC2C, HSPA1A, CD24, GGH, NLRP3, PRKCD, KCNA2, MT-CO3, IFNA1, CYP2D6, MATCAP1, RAB7B, TMEM107, CD9, ULBP3, TSHB, GPR174, CENPC, CAMLG, OGT, CD80, CETN3, SMAD7, LTBP4, CATSPER1, PEX5, AMBRA1, GAL, ZNF148, VASH2, PTGER1, SOFU1, IL4R, C15orf62, ATP1A1, BLOC1S4, EXOSC3, GHSR, POMGNT1, DTNBP1, MERTK, CXCL11, TRMT10C, SYT9, HRAS, CHMP2B, CD96, FZD9, CRYZL2P-SEC16B, USP9X, MRPL50, CX3CR1, CCL3, PPARD, PRKACB, GAS2L1, UBASH3A, AP4M1, IL6R, FAS, BCO1, KAT2B, NDUFS4, IGF2, PIGB, PARL, SRC, GLI3, UIMC1, MORC3, GREM2, MAPK8, POLR3G, L3MBTL1, IL4, BAG4, PREPL, NABP2, CCND1, SPDEF, NUMA1, XRCC4, PYCR3, RABGEF1, DUSP1, AMPD2, MT-ATP8, NOTCH2NLC, BAMBI, CAMK2B, CYP4F2, MAP4K3, SLC22A2, TNF, CFAP45, ATM, NAV3, HMGCS1, RBM10, DYRK1A, FOXO1, EDN1, ZNF385B, CCL19, DNAJA3, DPY19L2, DAO, PPP1R2B, KIF7, CTSA, ARHGAP25, PHF10, CDK5R1, PRKD2, AP1G2, MMP8, PLD6, YWHAE, IER3, AGRN, OCSTAMP, MAMSTR, SOX1, AVIL, CNDP1, IQGAP2, BLK, APBB1, PDP1, CLEC7A, GIP, LORICRIN, RPL5, NGF, NUCLEOLIN, FCGR1A, GBP1, DDRGK1, CCR8, TLR4, TRIM72, NAGLU, PPM1A, LGALS9C, ARHGAP6, CDC73, LRPAP1, ANXA1, LTBP3, MAD1L1, TAS2R43, GRIN2C, S100A13, AVPR2, DDX3X, C9, AKR1A1, FEM1B, STAM2, CFTR, ATP6V1B2, ISLR2, CXCL14, MAFB, POFUT3, PPP2R1A, ACOT12, CLSTN3, PAK1, BCL2L1, TMBIM6, CSF1R, PTK2B, F8A2, UBE2D3, IFT172, NR2E1, TGFBR1, PHF20L1, ATP5PD, FLVCR1, CDC14C, FOXL2, BLTP1, CAMK2D, SLC19A3, B3GNT2, GNAZ, VDAC2, DDX39B, UFSP2, NDUFS3, MNS1, CASP3, IFITM3, HECTD1, KDR, BORCS7, NCBP2, WNK1, NUP62, RAB8B, RCAN1, MMS19, IHH, SNX7, DIAPH1, POLRMT, ARHGAP24, DPP4, RASD1, MED15, PPID, APPL2, CAMKV, SMC4, CD38, WWOX, FASLG, CPEB3, CHRM5, ARMCX5-GPRASP2, SYNPO2L, AMHR2, KL, GIMAP7, CDK20, BARD1, TSLP, REXO2, CCL13, CD1C, SMN2, CHFR, ERP44, SEC24C, PPP5C, ELOVL5, MRE11, CTSZ, JMJD6, CDKN2B, ADCY10, FIG4, FUCA1, PDGFD, PTPN23, INPP5D, CLPB, MCM3AP, CD300LG, IPCEF1, ERCC2, YTHDC2, SMAD5, MRPL42, APOBEC3G, LARGE1, DOLPP1, VGLL4, LRRC70, AXIN2, MAS1, PAX6, ODAPH, SLC30A9, NR1H4, REG1B, SAP18, CAPN12, TP53, CRTAM, SH3BP2, SUMO1, HLA-DPB1, FABP5, COPS5, MAPK14, SMARCC1, CUL4A, CDKN2D, ZMIZ2, BTNL3, HMCN2, SYBU, JADE2, CHN1, RNF216, COX7A2, PRKCB, CDKN1B, ANXA2, ATP6V0A2, PDGFRA, VAV3, ARHGDIB, PLCB1, GTF2B, BIRC2, DOCK10, SNCA, HUS1B, ANK2, NDC80, ARHGEF28, H4C8, WNT7A, VTI1B, MAGI2, AKAP6, CRACR2B, FBXW11, UTP25, ERLIN1, CYFIP1, SLC6A3, FOXO3, DNAJC5, GRIN1, SPTA1, HLA-DRB1, EXOC8, FXR2, ORAI1, AP4E1, USP17L24, MT-CYB, PYDC1, SREBF1, DNM2, ARHGEF10, HOXD11, DUSP7, CHRAC1, DYNC2LI1, HSPA5, SPON1, TANC1, OR5J2, BCL2L11, RSAD2, NCOR1, GEMIN5, SOX8, CUL4B, WFDC12, STOX1, PSMD8, APLP2, ATP5ME, GPC4, FARP1, GBP7, ATP6V1C1, EPHB2, APOA2, CHRM3, HLA-DRB3, CACNA1H, NDUFB8, BRCA2, HSPA8, CHEK2, DNAJC21, SEC13, COX17, TSG101, NKX2-1, LLPH, POLR2G, SOX9, TTLL12, FOXH1, MINK1, ZMIZ1, INHBA, SLC35A3, COL28A1, HOATZ, CASC3, ZMYND10, CALR, ATP8A2, LILRB1, NLGN2, AHRR, CD300A, CEBPD, GPAT2, POTEE, HMOX1, DYNC1LI1, SDHD, SLC26A3, SIX1, METRNL, SMC5, RB1, NANOS2, HGS, FCN1, NDUFB7, APLP1, AKAP9, ACSL3, CCND2, CRIPT, CHRM1, SPTBN5, CNTNAP2, BANF1, CYP19A1, FGFRL1, NDUFS7, PAX8, PPP3CA, NPTN, BMP6, FBXO32, CLDN7, BGLAP, LIG1, HPX, PDGFRB, ENTR1, JUND, BCLAF1, CDK5, SIPA1L3, IL12B, TSPAN32, KRT17, DUSP3, SMARCA5, PIP4K2C, TLR7, RECQL4, BRD4, CD55, SLC22A5, GSTP1, MCM2, ASCL1, PIGF, MDK, TNFAIP3, NETO1, CFAP53, CXCL6, CYP26B1, CLEC4G, DLG5, CTSK, RBFOX1, CXADR, CCL2, CCNA2, C3, DDI2, NDUFA8, UBR1, ATOH1, DPEP1, RELB, KAT8, SPRED2, UVRAG, CSRP3, DR1, SATB2, PTK7, BUB1, PDE7A, CNOT3, GCK, AK6, INTS7, OSBPL8, AXL, KLHL15, CREB3L2, RORC, DHRS11, SAE1, FMN1, KCNJ8, UCN, ATP13A2, ATG7, SMARCA4, TGFA, ITGB3, BTG1, DAAM2, APOBEC3H, SELENON, UBE2B, ADIPOR2, ONECUT1, CORO1A, ATP6V0A4, CBS, SMARCD2, CTDSPL, SVBP, UCP2, NKX2-3, DNAJB9, IL26, CCR7, NFKBIZ, NDUFAF1, STXBP5L, NTN4, CASQ2, AP1M1, SCN1A, PIK3R2, BNIP2, IQGAP1, ACOT8, MYH7, BBIP1, BMPR1B, EEF2K, NCKAP5L, AOC3, RARB, BMP4, NXN, PLCE1, HDAC6, C1QTNF12, APC, CEP131, ELAPOR2, TMED5, MTX3, SFRP2, TEAD4, PIP5K1C, ITFG2, OPN5, RPA3, CAPN7, FRZB, FHOD3, ARHGAP31, LEF1, CCT4, DYRK1B, IL17A, ETFBKMT, SKOR2, SNX9, DYNC1H1, ELANE, ARHGAP12, NGEF, C1orf115, AXIN1, ARL14, LIMS2, MPPE1, C6, OLR1, UBD, FUT7, TENT2, C1QB, CABP4, PPM1L, MYO6, RBM8A, LILRB2
